Paper: PMC4924754
Gene lists read by software from the paper's tables and supplementary files (Rummagene). Names were converted to human gene symbols, whatever the organism studied; row order is not kept.

Column: oncotarget-07-14814.nxml--HIGHLY_CORRELATED_GENE
Genes (7): BPI CEACAM8 KDM5D OCEL1 RPL18A RPL35 USP9Y
